Gene lists read by software from the paper's tables and supplementary files (Rummagene). Names were converted to human gene symbols, whatever the organism studied; row order is not kept.

Genes (15): ACSL3, ATP1A1, ATP5PD, CBR1, DLD, FH, HADHA, HK1, HMGCL, MDH2, PDHA2, PDP1, RPN1, SUCLA2, TALDO1
Column: 41419_2025_8057_MOESM1_ESM.docx-7-Gene_name

Paper: PMC12540763
